Paper: PMC3224551
Gene lists read by software from the paper's tables and supplementary files (Rummagene). Names were converted to human gene symbols, whatever the organism studied; row order is not kept.

Column: 1756-0500-4-324.nxml--Whole_blood_RNA; 1756-0500-4-324.nxml--Unnamed_3
Caption: analyses for reference genes in PBMC and whole blood RNA are shown in Table **2**  Reference genes listed by increasing stability in Tempus and PBMC RNA samplesNormFinderYWHAZRPLP0EARPOLR2APGK1PPIB
Genes (5): PGK1, POLR2A, PPIB, RPLP0, YWHAZ
